Source: Rummagene, which extracts columns of genes from supplementary tables. Genes are given as human symbols even where the study used another organism, and not in the table's order.

Genes (6): MX2 OAS1 IFIT1 ISG15 IFI6 DHX58
Column: ACEL-25-e70725-s001.docx-2-Gene_Name

Paper: PMC13599347
